Source: Rummagene, which extracts columns of genes from supplementary tables. Genes are given as human symbols even where the study used another organism, and not in the table's order.

Genes (899): DNAJA3, MRPS33, MARCKSL1, PARP1, COXFA4, MSN, TFRC, SF3B3, HSP90B1, ENO1, SDHA, HSPA4L, CPSF4, PRDX2, MRPL34, PABPC4, CA1, RBM34, RPP38, DDOST, CDC73, RAB7A, TP53, NONO, CCT3, PA2G4, RBM28, SNRPB, PDIA3, DDX5, AIFM1, RPL21, MARK2, CAPRIN1, PAF1, PRDX6, WDR77, LEMD2, AIMP1, HNRNPA3, H1-3, CAPZA1, TRMT6, SNRPD1, SLX9, GRSF1, GANAB, HNRNPM, ATP5F1E, PPM1G, PCNA, UBE2O, EIF4A1, CEP170, POLR3D, RRS1, YBX3, NARS1, ACLY, HSD17B10, MRPS9, CEP43, MRPS5, H1-10, EMC10, UQCRB, S100A9, ILF2, BCAS2, NDUFAF4, SF3A3, PHF5A, PPA2, HNRNPU, SLC25A22, CCT2, VDAC3, USP14, VCL, MTHFD1, YME1L1, MIEF1, SLC2A1, UQCRFS1, YWHAZ, S100A11, NGDN, MRTO4, LDHB, GRWD1, LCN1, NDUFA5, ERP29, UBA1, NOB1, CAT, G3BP1, MAT2A, CHTOP, HNRNPD, SF3B6, DNAJB6, ATP5F1B, DDX41, CALR, SCO2, MTA1, ABT1, GNL3, RPS26, MRPS18B, SLC25A6, PSMD7, SLC25A11, DAP3, YWHAQ, RAB11A, RPS15A, ATP5PO, CSE1L, PSME1, RPL37A, ATP5PF, LSM6, LETM1, HP1BP3, TTC4, RPSA, HPRT1, TPM3, MSI2, SNRPA, CETN2, PRC1, RPS29, NDUFS3, CAPZB, PFDN6, CISD2, NDUFB8, MBP, HCFC1, RAN, XPO1, HNRNPH3, POLR1G, G3BP2, ETFB, HSPA8, LMNA, ALDH1B1, DHRS2, COPA, ATP5ME, CACYBP, SPTA1, DNAJB12, GIGYF2, RPL10A, DSC1, TPD52, EIF3B, TTC1, TMPO, RPL13A, DCD, EMD, RBM14, NUSAP1, BOP1, PHB2, RPS4X, EIF4E, MRPL17, LGALS3BP, NAP1L4, GALK1, CDC5L, TECR, IMMT, RBIS, PINX1, UQCRC1, ADD1, PSMA5, MRPL38, SETX, PSMA7, RTRAF, RPL39, MRPS35, MAGED1, TOMM70, PSMA6, RPL7A, FARSA, FUBP3, RPS23, SSR1, MAT2B, LMNB2, ATP5F1A, RPL30, MATR3, H4C1, MRPS14, RPS19BP1, C1orf35, TPD52L2, SEPTIN2, H1-5, PSMC1, XRCC6, ERLIN2, MRM3, DMAP1, SNRPD3, RPL24, MRPL46, ELOB, HNRNPK, DIMT1, FLNA, KPNB1, DDB1, FUBP1, RPLP0, GADD45GIP1, PRPF4, MTPAP, TPI1, PRPF3, ALDH2, PRPF19, EPB41, HSPB1, COX5B, PKP1, TMA7, NDUFA6, RPS17, RPL28, WRNIP1, ATP5PB, YWHAE, NAA30, CASP14, NDUFAF3, TRIR, AFG3L2, NACA, SERBP1, PHGDH, NME1, PRKRA, RRP15, JUP, AGK, CDK1, CDC42EP1, ALYREF, DDX18, RPS25, RPL36, MFAP1, PRKCSH, DSP, PPIL3, SF3A1, RPL15, SRFBP1, PPID, PRRC2A, ZNF593, ARPC4, ACTB, RPS10, C19orf53, CDSN, EEF2, IGF2BP3, ACTA1, TIMM8B, KRR1, DNAJA1, MRPL14, MACROH2A1, HNRNPAB, IGF2BP1, MRPS15, CHCHD3, SPTAN1, RPS14, PSMC6, CCT4, AP2A1, SIAH1, SFPQ, DHX30, ATP5F1D, ADO, PCBP1, PGRMC1, ABCF2, PSMD3, VDAC1, RPL5, SAP30BP, PFDN2, ESS2, RPS27, RPL6, DCTPP1, VAPA, RUVBL2, SNRPG, RPL13, TRMT10C, EXOSC2, RPL12, TKT, PARK7, RPS13, DPYSL2, NOP2, PFN1, MRPS16, YBX1, DSG1, CTPS1, H1-2, DHX33, POR, OCIAD1, PCBP2, NIPSNAP2, NTPCR, RPS3, SRP72, DLST, RPP30, RRP1B, SNU13, KPNA2, MRPL18, SNRPA1, RPL4, SRSF5, GDI2, ARPC2, MCCC2, EMC7, NOLC1, ATP1A1, CBX3, UQCRQ, DNAJC19, RANBP1, LIN7C, MCM7, SEC22B, PDCD2L, RDH13, ACTN4, POLDIP3, SLC25A13, HNRNPH1, MRPL43, BLMH, NME2, LARP4B, ZNF706, SLC25A1, TUBB6, RPS12, CLPB, MRPS12, SLC3A2, CKAP4, GSTP1, RPL22L1, CAP1, RCN1, RPL9, ANXA6, TRIM28, COPE, RBM39, ANXA1, STMN1, ATP5F1C, PHB1, RPL35A, EIF3C, SET, NEDD8, LAMP1, TARDBP, NDUFA13, RPL10, MDH2, PRDX3, RPL17, RAE1, PGAM1, ST13, CHERP, SIRT5, SEC61B, RPS16, BYSL, RPL36AL, MZT2B, PPIB, SMC3, NDUFAF2, ENY2, RPS5, GLUL, BZW2, MRPS34, MORF4L2, ELOC, CCDC124, P4HB, MCM3, LTV1, TUBA4A, SNAP29, PFDN1, YWHAB, DYNLL1, LRRC59, STEEP1, UCHL5, RAB2A, RPS19, TMED10, MRPS2, CPS1, MAP4, HSPE1, EBNA1BP2, TFAM, ILF3, SPTB, CBX8, MPZ, WTAP, NAXE, EIF3I, SLC16A1, PDCD5, MRPS10, NSF, SRSF1, MTA2, NOP16, HSD17B4, ERH, PTBP1, TAGLN2, DDA1, TSG101, PDIA4, TAF10, TOP1, VIM, RSL1D1, COPS7A, AK1, TAF9B, PSMA1, TUFM, GATAD2A, VDAC2, HSPA1A, NDUFS7, RACK1, GGCT, RTCB, POLR2L, TMED9, CAD, ZNF346, CCT8, STAU1, SFXN1, C1orf52, RPS18, RPL3, HMGB1, MRPS25, GTF2I, SMARCC1, USP47, RAB14, PRKDC, CNN3, ERAL1, TNPO1, VAT1, ATP2A2, RUVBL1, EPB42, RPL18A, IDH3A, LSM4, RFC4, RPF2, CYCS, SRSF6, CBS, CCT7, CTNND1, IGF2R, CSTB, CS, CGGBP1, SNRPE, ACTR2, LCP1, DNAJA2, NOL7, ARF3, SSR4, RPL14, RPL26L1, RPL22, RPL34, S100A4, ATXN2L, EEF1B2, TIMM13, ATP1B3, TBC1D5, SPTY2D1, SUGP1, FECH, MYH9, STOML2, EIF2S3, RPS21, COA3, ELOA, DDX39B, ATP5MK, PPIE, ATAD3B, RPLP2, VMA22, KNOP1, SNW1, DYNLL2, SSB, SRPRB, DNAJC7, ANK1, TPP1, ACO2, CHLSN, RCC2, RPL11, MRPL41, PPIH, HSPA9, IDH1, PSMC2, TGM1, LARP1, NUDC, HNRNPUL1, PRDX4, STIP1, CAND1, H3C1, DDX3X, RBMX, RPL7, MAP7D3, DHCR7, AKR1C1, SNAPIN, RPS9, DPM1, CCT6A, PDCD6, VCP, RPL38, FABP1, PLP1, RPL27A, JPT2, CBR1, RPL26, MRPS11, NDUFB4, RBM4, PYM1, MRPS7, RPN2, PSMD4, IMPDH2, MTDH, HSPH1, STUB1, SF1, C1QBP, EEF1G, CCDC59, FAM162A, HNRNPR, PES1, STAT1, HADHA, BZW1, PGAM5, AHNAK, MRPS21, HNRNPA0, BUB3, CKB, GAR1, RAB5C, H2BC3, SARS1, SNRPD2, XRCC5, IK, EMC2, PPP1CA, DRG1, NMNAT1, POLR3K, CYB5A, STRAP, TRAP1, DNAJB1, SNX5, MAX, ELAVL1, RPN1, SRP14, RPL18, TAF8, PGK1, ATP5PD, CKAP2, MYL12A, CALM3, HSP90AA1, SERPINB3, RPS28, MRPS23, LEMD3, RPS8, TUBB, LDHA, ATP6V1H, SERPINB12, MRPL1, GOT2, DARS1, GAPDH, MRPL40, CCT5, INO80C, SYNCRIP, RAD23B, PKM, MRPS28, GPATCH4, H2AZ2, PGRMC2, RPL32, HBB, ALDOA, TXN, PSMA4, CANX, MRPL12, EFTUD2, RPS11, SRSF7, PDIA6, AHCY, ZCCHC3, FASN, FAU, COPS4, IRS4, RPL8, COX5A, MCM5, LTF, RPL31, NIPSNAP1, NOP10, PPIL1, DHX15, ARG1, EIF2S2, C11orf98, GPS1, SUMO2, QKI, COX6C, PSMC5, PTGES3, SHMT2, CCDC137, MRPS27, MRPS17, H1-4, BSG, RMI2, RHOA, APOO, HADHB, SF3B2, RPS6, RPS20, HNRNPC, RFC2, SUPT16H, ZC3HAV1, PTMA, SRSF9, RPS15, SRSF3, H2BC13, POLE4, MRPL4, SERPINH1, SRI, CYB5R3, NUDT21, ANXA5, RPS7, TCEAL4, GSR, GLUD1, COX4I1, PPA1, LRPPRC, MYL6, BCLAF1, MRPS24, CWC15, RPS3A, SNRPB2, MRPS6, NDUFB10, HBA1, RNH1, PRPF6, RPL27, PSMB1, RBX1, MRPL55, TADA3, HNRNPA2B1, BUD13, ZBTB10, EEF1A1, FBL, RPS2, VAPB, UBAP2L, PRDX5, MRFAP1, SSBP1, ALDH18A1, FSAF1, MRPL11, CYC1, NDUFS5, PPIA, NDUFS8, SMC1A, ANXA7, ANXA2, HNRNPA1, H1-0, BLVRA, GNAI2, DNAJC9, SDHB, COPS5, RPL19, CFL1, PABPC1, YWHAG, PNO1, PHAX, AMY2A, LGALS1, CLTA, MRPS22, AK2, SCP2, PAM16, TCP1, S100A8, SLC25A5, NDUFB9, CRIPT, STOM, CTSD, C8orf33, HSP90AB1, UTP14A, PRDX1, SRSF2, CLTC, RPL35, DDX21, POLR2E, SRP9, HECTD1, PPFIA1, RFC3, CLIC1, PTCD3, FAM32A, EEF1D, RPL29, POLE3, HNRNPDL, SRM, LUC7L2, SUPT4H1, SLIRP, ATAD3A, HNRNPF, ECI2, NPM1, SLC4A1, CAPN1, KHSRP, DDX17, MDH1, DYNLRB1, YTHDF2, TRAM1, MRPS26, CENPV, EIF3G, VPS4A, THRAP3, RMP24, SELENBP1, GLYR1, PPP1CC, TOR1AIP1, PYCR3, UQCRC2, CCDC86, KPRP, LANCL1, CRKL, RRBP1, MIF, FLNB, NOMO2, RBM10, EIF5A, ATP1A3, MPHOSPH6, HELLS, RPL23, HMOX2, RPS27A, HSPA5, RPS24, MRPS31, PGD, RPL23A, SMC4, ACTR3, DHX9, SLC25A3, RBM17, ZNF207, ATP5MG, CDKN2A, PRMT5, HSPA4, KHDRBS1, DCAF16, HSPD1, HSDL2, PEBP1, NUP50, PUF60, NUCLEOLIN, CSTF2, IKBIP, LMNB1
Column: 41467_2025_65223_MOESM4_ESM.xlsx-Sheet1-Supplementary_Table_1_-_Proteins_identified_by_immunoprecipitation_mass_spectrometry_IP-MS_of_GFP-P1_and_GFP-P3_in_HEK-293T_cells

Genes (839): PSMC2, ATP5MK, SRSF5, IMPDH2, DHX15, ARPC2, PSMC5, SUPT16H, PPA2, CAPN1, MAX, PPFIA1, NOB1, TFAM, MRPL1, DDB1, PCBP1, LSM4, MATR3, YBX1, ACLY, UCHL5, PRC1, PDCD5, ELOB, RPL27, LSM6, SFPQ, P4HB, MRPL4, MRPL55, SLIRP, TKT, SRSF9, RBM34, MCCC2, NARS1, ARG1, G3BP2, ATP5PD, BCAS2, BSG, PPIA, NPM1, HSP90AA1, RAD23B, RPL6, PPM1G, ZNF346, RBM17, ATP5F1A, AK1, VCL, MRPS16, TCEAL4, FBL, MRPS7, NDUFB4, SLC16A1, STUB1, LCP1, SNAPIN, AHNAK, PRPF4, POLE3, NME1, H1-2, CFL1, RPL36, PTGES3, ACTN4, NDUFB10, RPL28, ILF3, PHGDH, PDIA3, TGM1, POLR2E, RPL36AL, BUD13, SSR1, GIGYF2, CAT, PCBP2, EIF3G, YWHAZ, STIP1, CCDC124, HP1BP3, ANXA1, RPL34, SRP72, GAR1, ATP5MG, TPP1, HSD17B4, MSN, ANK1, RPL24, CLIC1, MARK2, H1-3, ARPC4, RPL38, ADD1, DHRS2, TMA7, QKI, RPL4, GNAI2, HSD17B10, NUSAP1, NDUFA13, TRIR, PRDX4, ATAD3B, SPTAN1, RFC2, PPP1CA, RPL23, ZCCHC3, ATP5PO, PSMC6, MRPL38, LARP4B, CACYBP, UBE2O, RACK1, NDUFA5, ERLIN2, DCD, CTPS1, S100A11, USP14, RPS13, MTA1, RRP1B, TPD52L2, RAB14, CSTF2, PGD, NOLC1, DNAJB12, EIF2S2, DDX5, ATP5F1D, FUBP3, RANBP1, EIF3B, CPSF4, CAND1, HSPA4, C1orf52, MBP, RPL31, TECR, COXFA4, NIPSNAP2, MRPS11, RPS12, TUBB6, SLC4A1, PRDX3, PABPC4, NDUFAF4, ATP5PF, SYNCRIP, PPIB, C19orf53, SFXN1, SEPTIN2, MRPS23, DSC1, RPL23A, SEC22B, MRPS9, NOP2, RPS29, BLVRA, EEF1B2, ELAVL1, HNRNPH3, HBA1, MRPS27, SRFBP1, CTNND1, SRSF1, LARP1, CWC15, MAP4, HADHB, RPS6, TAF10, GLUL, FSAF1, PFDN2, EBNA1BP2, MTA2, NAP1L4, DAP3, XRCC5, PA2G4, CKB, LDHB, NUP50, MRPS26, PRDX5, RPL22L1, RPS19BP1, CLTA, IRS4, CRIPT, DIMT1, EEF1G, GAPDH, HBB, MSI2, DNAJB1, LETM1, CSTB, TRMT6, CCT4, DHX30, RPS15A, TIMM13, H1-10, MRPS34, DDA1, H1-5, DDX18, SIRT5, RRP15, DNAJA1, PUF60, ATP1A1, CAPZA1, PSMD3, NDUFAF3, ANXA6, RPL18A, EFTUD2, UQCRC2, RAB5C, KPNA2, AIMP1, VCP, SF3B3, LTF, SNW1, SEC61B, COPS7A, UTP14A, GTF2I, DCTPP1, RNH1, HNRNPA3, CHTOP, POLDIP3, DDX17, SRSF3, MCM5, MRPS22, RTCB, RCN1, RPS15, CAPRIN1, HMOX2, AK2, DLST, PSMA5, PSMD4, NDUFS5, SF3A3, PPIH, HSPH1, STMN1, SERPINB12, PSMA7, ELOA, RPS3A, ERP29, TSG101, IK, ZNF593, LMNB1, ATP5F1C, AFG3L2, MIF, CDK1, TTC4, PPIE, BZW2, RSL1D1, DNAJC7, CNN3, MRM3, VAPA, GSR, TXN, CHCHD3, YWHAB, SAP30BP, PYCR3, PSMD7, PRKCSH, RPS20, RPL13, YWHAQ, NEDD8, DSG1, SF3B2, NAXE, RPS28, CHERP, SSBP1, RPS7, TIMM8B, CBX8, SMC4, PAF1, SNRPA, MRFAP1, ETFB, RPL18, TAGLN2, SETX, STOML2, KRR1, MAT2B, UBA1, H1-4, RPS24, ZNF706, POR, MRPS5, PPIL1, SRM, ZNF207, PINX1, RPL30, VPS4A, RPS11, ADO, RUVBL1, EMD, FASN, NDUFAF2, ERAL1, AGK, S100A9, LGALS1, RPS14, SLC25A3, MRPL11, DYNLL2, HSPB1, PLP1, COX6C, NDUFS8, TNPO1, LMNB2, RPN2, ALDH2, VDAC2, MRPL43, ABT1, MRTO4, POLR2L, YBX3, RPS3, COX5B, PSMA1, PSME1, FARSA, RPL17, RPL27A, RPL14, HSPA8, CDSN, TCP1, FABP1, PRPF3, EPB42, SRSF7, IGF2R, PTBP1, CHLSN, BYSL, LGALS3BP, LIN7C, PRKRA, SLC25A6, PSMC1, CCT3, PDIA4, RPL12, C8orf33, RPF2, CBX3, GATAD2A, FAM162A, BLMH, LRPPRC, DDX41, CAPZB, GPATCH4, MRPS24, ALDOA, ATP1B3, GSTP1, PHB2, AIFM1, OCIAD1, PRRC2A, EPB41, GRSF1, RPL32, RPL3, UQCRQ, DHX33, RPS2, SNRPD2, MTHFD1, MRPL46, SF1, TPD52, YWHAG, VIM, MRPL41, COX4I1, EEF2, TMED9, MACROH2A1, PNO1, PRPF6, ACO2, DHCR7, MAGED1, PABPC1, GALK1, MARCKSL1, RPN1, MFAP1, CDKN2A, PDIA6, FUBP1, GANAB, SLC25A13, PPA1, MRPL40, RMP24, TMPO, POLE4, C11orf98, IMMT, RBX1, CPS1, RMI2, ZC3HAV1, ZBTB10, RPS27, SLC25A1, SSB, PHB1, TRMT10C, MRPL34, HCFC1, SELENBP1, PPID, PRMT5, RPS9, YTHDF2, RPL10, SLX9, SF3B6, HNRNPM, MRPS33, PKP1, SLC25A11, PSMA4, SNRPD3, TTC1, ALYREF, HELLS, DRG1, SRI, SUGP1, ATP1A3, PRPF19, CLTC, MCM3, CDC42EP1, RPS5, NUDT21, NUCLEOLIN, SCP2, HNRNPD, MPZ, C1QBP, RPL35A, POLR3D, CTSD, TUFM, STAU1, STOM, RAE1, SRP14, FAM32A, MTPAP, ESS2, CASP14, SNX5, NDUFA6, PRDX6, COPS4, ELOC, UQCRB, BCLAF1, RPL7, NONO, MRPL17, PDCD2L, RPL19, CSE1L, FLNB, RBM28, ACTR2, RPL9, MRPS15, IGF2BP1, VDAC3, JUP, ANXA7, YWHAE, WDR77, PDCD6, CEP170, DYNLL1, ATP5ME, CBS, NDUFS3, APOO, ECI2, G3BP1, PARP1, HECTD1, RPS16, HNRNPA2B1, EMC2, HNRNPK, GOT2, GLYR1, PTMA, STRAP, SSR4, RPS19, HSPA9, MRPS18B, FLNA, LUC7L2, MYL6, SMC1A, SLC25A5, GGCT, DNAJA2, WRNIP1, TFRC, DPM1, TOMM70, CYB5A, ILF2, MRPL18, LDHA, USP47, RRBP1, PHAX, PFN1, LANCL1, MRPS25, CYC1, MRPS28, UQCRC1, MRPS35, TBC1D5, ATP5F1B, MRPL12, MYH9, PTCD3, PSMA6, CS, CCDC59, CCDC86, RDH13, SERPINH1, DNAJA3, CRKL, NDUFB8, HNRNPAB, MAT2A, RAB7A, SNRPA1, LEMD2, SRSF6, MRPS2, CISD2, ABCF2, EIF4E, PARK7, CA1, HNRNPF, RBM39, HSP90B1, HPRT1, JPT2, MORF4L2, CENPV, RPP30, DMAP1, RCC2, MCM7, MIEF1, MRPS14, RRS1, CYCS, HSPD1, SDHB, NOL7, CANX, RPL7A, NGDN, XPO1, SCO2, ANXA5, MTDH, CCT5, TARDBP, DNAJC19, RBIS, H1-0, IDH3A, MRPS17, PHF5A, NDUFS7, PFDN1, NIPSNAP1, PRDX1, MRPS21, VMA22, SLC3A2, KPNB1, CCT2, HNRNPC, RPL26L1, C1orf35, RPL8, NDUFB9, HNRNPDL, MRPL14, HADHA, CCDC137, RFC3, ENO1, IKBIP, DNAJB6, CCT7, CLPB, KHDRBS1, SRP9, SNRPE, CEP43, POLR1G, COA3, POLR3K, HSDL2, SRPRB, KHSRP, DNAJC9, FAU, KPRP, MRPS31, MDH1, STAT1, TAF9B, PEBP1, MDH2, TAF8, NOP10, RPL22, RPL10A, UBAP2L, SDHA, TMED10, PES1, EXOSC2, HSPA4L, DHX9, CYB5R3, CCT6A, BUB3, DCAF16, RPL5, NUDC, COPE, CGGBP1, COPA, EMC10, XRCC6, TP53, SNRPB2, RPL29, YME1L1, CAP1, HNRNPA0, EIF3I, LTV1, GRWD1, IDH1, STEEP1, ATXN2L, PGRMC1, RUVBL2, RPL21, SMC3, TUBB, RPS21, PFDN6, RFC4, RAN, CKAP2, TOR1AIP1, S100A8, HNRNPH1, MRPS12, ALDH18A1, MPHOSPH6, LRRC59, TUBA4A, MRPS6, GADD45GIP1, LMNA, RPL37A, VDAC1, PAM16, ALDH1B1, GNL3, PRKDC, HNRNPR, DDX21, CDC73, FECH, CALR, PYM1, HNRNPU, H4C1, HSP90AB1, RPS25, INO80C, SUPT4H1, RPL15, CBR1, DARS1, RBM14, LEMD3, DDOST, GPS1, MRPS10, TRAP1, TPM3, RPS23, RPS17, ERH, MAP7D3, DSP, NOP16, NTPCR, RTRAF, CKAP4, KNOP1, PSMB1, RPS8, PKM, NSF, NMNAT1, TRIM28, SHMT2, TADA3, CDC5L, RPL26, RPS18, TPI1, RPP38, PGRMC2, PRDX2, COX5A, NACA, SPTB, SF3A1, BOP1, RPLP2, EMC7, SLC2A1, ATP5PB, PGK1, PGAM5, ATP6V1H, SPTA1, SNU13, EEF1D, PPIL3, COPS5, CCT8, SERBP1, ACTR3, SNAP29, SPTY2D1, SNRPD1, RPL35, PCNA, SARS1, VAPB, ATAD3A, VAT1, WTAP, DPYSL2, TRAM1, HSPA5, ENY2, BZW1, S100A4, AHCY, RPL11, IGF2BP3, HSPE1, THRAP3, HNRNPUL1, CAD, LAMP1, NAA30, RBM10
Column: 41467_2025_65223_MOESM4_ESM.xlsx-Sheet1-Unnamed_1

Paper: PMC12589655
